Source: Rummagene, which extracts columns of genes from supplementary tables. Genes are given as human symbols even where the study used another organism, and not in the table's order.

Genes (13): AQP1 AQP10 AQP11 AQP12A AQP2 AQP3 AQP4 AQP5 AQP6 AQP7 AQP8 AQP9 MIP
Column: v1.xml-Table_1-AQPs

Genes (6): AQP1 AQP11 AQP3 AQP4 AQP5 AQP7
Column: v1.xml-Table_2-AQPs

Paper: PMC9975064
